Paper: PMC4865225
Gene lists read by software from the paper's tables and supplementary files (Rummagene). Names were converted to human gene symbols, whatever the organism studied; row order is not kept.

Column: pone.0152816.s001.docx-0-Variable
Caption: showed that MCP-1, Galectin-3, NT-proBN,P NGAL, and PTH plasma levels increased along with age (**S1 Table**)  Levels of the different biomarkers distributed by age and sex.(DOCX)  Click here for additional data file
Genes (5): CCL2, LCN2, PTH, TNFSF12, FGF23
